Paper: PMC11546882
Source: Rummagene, which extracts columns of genes from supplementary tables. Genes are given as human symbols even where the study used another organism, and not in the table's order.

Column: ijms-25-11625.nxml-Table_1-Target
Genes (8): CCL17, CCL2, CCL5, DUSP1, GAPDH, HDAC2, TSC22D3, TSLP
